Source: Rummagene, which extracts columns of genes from supplementary tables. Genes are given as human symbols even where the study used another organism, and not in the table's order.

Genes (5): LOX, LOXL1, LOXL4, LOXL3, LOXL2
Column: rstb20170325.nxml--gene
Caption: CA, USA with primer pairs for LOX, LOX-like (LOXL) 1 to 4, and 18S (**table 1**)  Primer sequencesLOXLOXL1LOXL2LOXL3LOXL418S

Paper: PMC6158208
